Source: Rummagene, which extracts columns of genes from supplementary tables. Genes are given as human symbols even where the study used another organism, and not in the table's order.

Genes (105): ACTA2, AGR2, ALOX5AP, ANO1, ANPEP, APOA1, APOA4, BCAS1, BCL11B, BPI, CADM1, CD24, CD247, CD3D, CD3E, CD4, CD44, CD8A, CD8B2, CDH19, CDH5, CEBPB, CENPF, COL1A2, CSF1R, CSF2RA, CSF3R, CSPG4, CTSB, DCLK1, DCN, DES, EBF1, EGFL7, EPCAM, ETV1, EZR, FABP2, FEV, FLT3, FOXL1, FYB1, GFI1B, GREM1, HHIP, IL2RA, IRAG2, ITGA9, KCNMB1, KDR, KIT, KRT20, KRT7, LAMP1, LYZ, MAFB, MAP2, MEGF10, MITF, MKI67, MMP7, MUC2, MYH11, MYL9, MYLK, NEUROD1, PAX5, PDGFRA, PDGFRB, PECAM1, PLCG2, PLP1, PLXND1, PRAP1, PRKG1, PTPN6, PTPRC, RGS13, RUNX3, S100B, SMC2, SOX10, SOX8, SOX9, SPI1, SWAP70, TAGLN, TARP, TCF7, TFEC, TFF3, TGFB1, TIMD4, TPH1, TRD, TRPM5, TSPAN13, UCN3, VIL1, VIM, VWF, WIF1, WNT5A, XCR1, ZEB2
Column: 41598_2025_95721_MOESM2_ESM.xlsx-Suppl_Table_2-Unnamed_3

Genes (1771): ABCA1, ABCB1, ABCC1, ABCG2, ABHD17B, ABHD2, ABHD4, ABHD6, ABI1, ABLIM1, ACAD9, ACADL, ACAT2, ACBD5, ACE, ACE2, ACKR3, ACO1, ACOT11, ACOT7, ACOX1, ACP6, ACSBG1, ACSBG2, ACSL5, ACTA2, ACTB, ACTG1, ACTG2, ACTN1, ACTN4, ADA, ADAM10, ADAM12, ADAM19, ADAM33, ADAMTS1, ADAMTS10, ADAMTS19, ADAMTS3, ADAMTS5, ADAMTS6, ADARB1, ADAT1, ADCY6, ADCY8, ADCYAP1R1, ADD1, ADD3, ADGRA1, ADGRB3, ADGRG6, ADGRL2, ADH1C, ADH6, ADIPOR2, ADNP, ADORA2A, AFAP1, AGPAT4, AGRN, AGTR2, AHCYL2, AHRR, AK2, AKR1A1, AKR1B1, AKR1B10, AKR1D1, AKR1E2, AKT3, ALAD, ALCAM, ALDH1A1, ALDH1A3, ALDH2, ALDH3A2, ALDOB, ALS2CL, AMOT, AMPD3, AMY1A, ANAPC10, ANGPT1, ANGPT2, ANGPTL2, ANK3, ANKH, ANKRD10, ANKRD22, ANKRD44, ANKRD50, ANKS4B, ANO5, ANPEP, ANXA1, ANXA13, ANXA2, ANXA4, ANXA5, ANXA6, ANXA7, AP1S3, AP3S2, APBB1IP, APC, APLNR, APLP2, APOA1, APOA4, APOB, APP, AQP1, AQP4, AREG, ARF1, ARF6, ARHGAP15, ARHGAP18, ARHGAP21, ARHGAP26, ARHGAP27, ARHGAP29, ARHGAP31, ARHGAP40, ARHGAP45, ARHGAP6, ARHGDIA, ARHGDIB, ARHGEF3, ARHGEF6, ARHGEF7, ARHGEF9, ARID2, ARID5B, ARL14, ARL15, ARL4A, ARL5B, ARL6, ARPC1A, ARPC3, ARRDC3, ARSH, ARVCF, ASAH1, ASAP1, ASIC1, ASNS, ASXL2, ATAD2B, ATF3, ATIC, ATP13A3, ATP1A1, ATP1B3, ATP2A2, ATP2A3, ATP2B1, ATP2B2, ATP5F1D, ATP5MF, ATP5PD, ATP6AP1, ATP8A1, AUH, AUTS2, AXL, B2M, B3GALT1, B3GNT2, B4GALT1, BACH2, BAG2, BAG5, BAIAP2L1, BAK1, BASP1, BAZ2B, BCHE, BCL11B, BCL2, BCL2L1, BCL6, BCL9, BDH2, BDKRB2, BEND5, BEND7, BGN, BICC1, BICD2, BIN2, BLCAP, BLK, BMP2K, BMP3, BMP4, BMP5, BMPER, BMPR2, BNC2, BPGM, BPNT1, BRAF, BRD1, BRSK1, BSG, BTF3, BTG2, BTK, C11orf96, C12orf57, C1QB, C1R, C4A, C5AR1, C5orf15, CAB39, CAB39L, CACNA2D1, CACNB2, CADM1, CALCA, CALCRL, CALD1, CALM1, CALM2, CALML4, CAMK2D, CAP1, CAPN15, CARD11, CARHSP1, CASP1, CASP8, CAST, CASZ1, CAT, CAV2, CAVIN3, CBFB, CBL, CBLB, CBR3, CBX1, CBX3, CCDC50, CCDC80, CCDC85A, CCL4, CCN1, CCN2, CCN4, CCND1, CCND2, CCNI, CCNY, CCNYL1, CCR2, CD151, CD248, CD2AP, CD44, CD47, CD48, CD74, CD81, CD9, CD99, CDC42BPA, CDC42BPB, CDC42SE2, CDH1, CDH10, CDH11, CDH13, CDH17, CDH18, CDH19, CDH2, CDH3, CDH4, CDH5, CDH7, CDHR5, CDK14, CDK2AP1, CDK6, CDKL5, CDKN1A, CDKN2B, CDS1, CDV3, CDX1, CDX2, CEBPB, CELF1, CELF2, CEP85L, CFAP210, CFL2, CFLAR, CGN, CH25H, CHCHD2, CHD7, CHKA, CHL1, CHMP1B, CHMP2B, CHMP4B, CHMP4C, CHMP5, CHN1, CHST13, CHST2, CHST7, CHST8, CIB1, CIDEA, CIDEC, CISD1, CISD3, CISH, CITED2, CKB, CKMT1B, CLDN1, CLDN3, CLEC3B, CLIC2, CLIC3, CLIC5, CLINT1, CLSTN1, CLTA, CLU, CMIP, CMKLR2, CMPK1, CMTM3, CMTM7, CMTM8, CNDP2, CNMD, CNN3, CNOT2, CNP, CNTFR, COL12A1, COL14A1, COL18A1, COL1A2, COL20A1, COL2A1, COL3A1, COL4A1, COL4A2, COL5A1, COL6A1, COL6A2, COL6A3, COL9A3, COLEC11, COLEC12, COMMD5, COPG1, CORO1B, CORO1C, CORO2B, CORO7, COTL1, COXFA4, CPAMD8, CPEB4, CPM, CPNE2, CPNE8, CPT1A, CRACD, CREB3L3, CREB5, CREM, CRIM1, CRIP1, CRISPLD1, CRMP1, CRTAP, CRYAB, CRYL1, CSF1R, CSF2RA, CSGALNACT2, CSRNP3, CSRP1, CSRP2, CSTB, CTBP1, CTDSPL, CTNNA1, CTNNA3, CTSA, CTSB, CTSC, CTSD, CTSK, CTSS, CTSV, CTTNBP2, CUX1, CXCL12, CXCL14, CXCR4, CYB561, CYB5A, CYB5R2, CYCS, CYFIP1, CYFIP2, CYGB, CYP26B1, CYP3A4, CYP3A5, CYP4F11, CYP4V2, CYP51A1, CYRIA, CYRIB, CYSTM1, CYTH3, CYTH4, DAAM1, DAAM2, DACH1, DACH2, DACT1, DAG1, DAP, DAPK1, DAPP1, DBI, DBN1, DCN, DDR2, DDX17, DDX3X, DDX5, DEGS2, DENND2B, DENND3, DENND5A, DENND5B, DEPDC7, DHRS11, DHRS4, DHRSX, DIAPH2, DIP2C, DISP3, DKK3, DLC1, DMD, DNAJB4, DNPEP, DOCK4, DOCK9, DOK1, DOK6, DOP1B, DPT, DPYD, DPYSL2, DPYSL3, DSE, DTNA, DTNBP1, DUSP1, DUSP6, DUSP7, DYNC1H1, DYNC1I1, EBF1, ECE1, EDEM1, EDF1, EDN2, EDNRA, EDNRB, EEIG1, EFEMP1, EFNA5, EFNB2, EGFL7, EGLN3, EGR1, EHD3, EHD4, EIF4G2, ELAVL4, ELF1, ELK3, ELMO1, ELMO3, ELN, ELOVL5, ELOVL6, ELOVL7, EMB, EMCN, EML1, EML4, EMP1, ENAH, ENC1, ENG, ENOX1, ENTPD1, ENTPD6, ENTREP2, EOGT, EPAS1, EPB41L3, EPCAM, EPHA1, EPHA3, EPHA4, EPHA5, EPHX1, EPN2, ERBB2, ERBB3, EREG, ERG, ESM1, ESRP2, ESRRB, ESRRG, ETFA, ETNK1, ETS1, ETS2, ETV6, EVI2A, EXOC4, EXOC5, EXOC6, EZR, F2, F2RL2, F3, FABP1, FABP2, FABP5, FABP7, FADS2, FAM107B, FAM110D, FAM168A, FAM171A1, FAM184A, FAM3C, FAM43A, FAR1, FBLN1, FBLN5, FBP1, FBXO25, FBXW11, FCER1G, FDFT1, FERMT2, FGD5, FGF12, FGF14, FGF9, FGFR2, FGFRL1, FGL2, FGR, FHIT, FHL1, FHL2, FHL5, FHOD3, FIBIN, FILIP1, FKBP14, FKBP1A, FKBP9, FLI1, FLT1, FLT4, FMN1, FMN2, FN1, FNBP1, FNDC3B, FNIP1, FNIP2, FOXG1, FOXO1, FOXP1, FOXP2, FRMD1, FRYL, FSCN1, FSTL1, FSTL3, FTH1, FUBP1, FUS, FUT8, FUT9, FXYD6, FYB1, FYN, FYTTD1, FZD1, FZD2, FZD4, FZD6, G0S2, GAB2, GALC, GALNT18, GALNT6, GAPDH, GAPVD1, GATA2, GATA4, GATA5, GATA6, GCSH, GDPD1, GDPD5, GEM, GFOD1, GFPT1, GFPT2, GFRA1, GHITM, GJA1, GJB1, GJB6, GJC3, GK2, GLCCI1, GLI2, GLI3, GLIPR2, GLP2R, GLRX, GLS2, GLUD2, GMIP, GNA11, GNA13, GNAI2, GNAS, GNB4, GNE, GNG11, GNG5, GNS, GOLPH3L, GORASP1, GPA33, GPAT3, GPC1, GPM6B, GPR132, GPR137B, GPR34, GPR4, GPR65, GPRC5B, GPT2, GPX1, GPX2, GPX3, GPX4, GRB10, GRIK4, GRIP1, GRK5, GRTP1, GSK3A, GSN, GSTA2, GSTA3, GSTM2, GSTO2, GTPBP4, GUCA2B, GULP1, GXYLT1, GYPC, H2AZ1, H3-3B, HACD3, HADH, HADHA, HADHB, HAGH, HAND2, HAPLN1, HAS2, HAVCR1, HBEGF, HCLS1, HDAC2, HDAC4, HDAC7, HDAC9, HECTD3, HERC2, HES1, HES4, HEXA, HEXB, HGF, HHEX, HHIP, HIC1, HMGA2, HMGB1, HMGB2, HMGB3, HMGCS1, HMGN4, HNF4A, HNMT, HNRNPA1, HNRNPLL, HOMER1, HOXA3, HOXA5, HOXA6, HOXB3, HOXB5, HOXB6, HOXB8, HPCAL1, HPGD, HPGDS, HS2ST1, HS6ST1, HSD17B7, HSDL2, HSP90B1, HSPA2, HSPB1, HTATIP2, ICOSLG, ID1, ID2, ID3, ID4, IFFO2, IFI27L2, IFI35, IFI6, IFIH1, IFITM5, IFNAR1, IFNGR1, IGF1R, IGF2, IGFBP3, IGFBP4, IGFBP5, IGSF11, IHH, IKZF1, IL10RB, IL18, IL1B, IL1R1, IL1RAP, IL22RA1, IL2RA, IL2RB, IL2RG, IL31RA, IL33R, IL6ST, IL7R, ILK, INHBA, INPP4A, INPP4B, INSC, IPCEF1, IQGAP2, IQGAP3, IRF2, IRF4, IRF7, ISL2, ITGA1, ITGA4, ITGA6, ITGA8, ITGA9, ITGB1, ITGB2, ITGB6, ITM2A, ITPKA, ITPR1, ITPR2, JAG1, JAK1, JARID2, JAZF1, JMJD1C, JUP, KARS1, KAZALD1, KCND2, KCNG2, KCNIP4, KCNJ15, KCNJ2, KCNJ8, KCNK7, KCNMA1, KCNMB1, KCNMB2, KCNQ5, KCTD12, KDR, KHDRBS3, KIAA0513, KIF1B, KIF21A, KIF5C, KIT, KITLG, KLF12, KLF13, KLF3, KLF5, KLF7, KLHL7, KRT24, KRT40, KRT7, KTN1, KY, LACTB2, LAMB1, LAMP1, LARGE1, LBH, LCORL, LCP1, LCP2, LDB2, LDHA, LDHB, LDLRAD4, LFNG, LGALS2, LGALS3, LGR4, LHFPL1, LIFR, LIMD2, LIMK1, LINGO1, LITAF, LMCD1, LMNB2, LMO2, LMO4, LONP2, LOX, LOXL2, LPAR1, LPAR2, LPCAT3, LPIN2, LRCH3, LRIG3, LRRC1, LRRC17, LRRC4C, LRRC8D, LRRTM3, LRRTM4, LSAMP, LTA4H, LTBP1, LUM, LY6E, LY86, LY96, LYN, LYVE1, MAB21L2, MAFB, MALL, MALRD1, MAN1C1, MAP3K13, MAP3K15, MAP3K20, MAP3K21, MAP3K5, MAP3K8, MAP7, MAPKAPK3, MAPRE2, MARCHF1, MARCHF8, MARCKS, MARCKSL1, MAT1A, MAT2A, MATN2, MBNL1, MBNL2, MBNL3, MBOAT2, MBP, MCF2L, MCPH1, MCU, MDGA2, MDH2, MDK, ME1, MEF2A, MEF2C, MEF2D, MEGF10, MEIS1, MEIS2, MELTF, MEP1A, MERTK, MESD, MET, METRNL, METTL14, MEX3A, MGAT4A, MGP, MGST1, MGST2, MGST3, MICAL1, MICOS10, MICU2, MID1IP1, MID2, MIF, MITF, MMADHC, MMD, MME, MMP15, MMP16, MMP2, MMP9, MND1, MOB2, MOB3C, MOGAT2, MON2, MOXD1, MPC1L, MPDZ, MPP7, MPZL3, MS4A4A, MSMO1, MSN, MSRB3, MSX1, MT3, MT4, MTCH2, MTMR12, MTMR2, MTPN, MTSS1, MTTP, MVB12A, MVB12B, MVP, MXD1, MXI1, MXRA8, MYC, MYCT1, MYH10, MYH11, MYH9, MYL12A, MYL12B, MYL4, MYL9, MYLIP, MYLK, MYO1A, MYO1C, MYO1D, MYO1F, MYO5A, MYO6, MYO9B, MYOCD, MYZAP, NAAA, NAV3, NBEA, NBL1, NCALD, NCAM1, NCKAP1L, NDE1, NDEL1, NDUFB9, NEBL, NECTIN1, NEDD4L, NEK1, NEK6, NES, NFATC1, NFATC2, NFATC3, NFE2L1, NFIA, NFIB, NFIC, NFIL3, NFIX, NFKB1, NGEF, NGFR, NGLY1, NHERF1, NHERF2, NIBAN1, NICOL1, NINJ2, NKAIN2, NKD1, NKX2-3, NLGN1, NLGN3, NLGN4Y, NOTCH1, NOTCH2, NOVA1, NPAS3, NPL, NQO1, NR0B2, NR1H4, NR2F1, NR2F2, NR2F6, NR3C1, NR3C2, NR4A2, NR4A3, NR5A2, NRCAM, NREP, NRG1, NRIP1, NRK, NRN1, NRP1, NRP2, NRXN1, NSG1, NSUN4, NTNG1, NUGGC, OCIAD2, OCLN, OGDH, OGN, OLFM1, OLFML2B, OLFML3, OSBPL8, OSGIN1, P2RX5, P2RY1, P2RY8, P3H1, P3H2, P4HA1, P4HA2, P4HB, PABPC1, PAICS, PAK1, PAK2, PALD1, PALM, PALM2AKAP2, PALMD, PARD3, PARD6B, PARP1, PARVB, PARVG, PBX1, PCDH1, PCDH10, PCDH11X, PCDH19, PCDHA1, PCDHGC3, PCK2, PCNA, PCSK7, PCYT1A, PCYT2, PDCD10, PDCD6IP, PDE1A, PDE3B, PDE4B, PDE4D, PDE5A, PDGFA, PDGFB, PDGFC, PDGFD, PDGFRA, PDIA4, PDK4, PDLIM4, PDLIM7, PDS5B, PDXK, PDZK1IP1, PEAK1, PELI2, PEPD, PER3, PEX11G, PFKL, PGAM1, PGK2, PGM1, PGRMC1, PHACTR3, PHACTR4, PHF21A, PHTF2, PHYHIPL, PI4K2B, PIAS1, PID1, PIK3AP1, PIK3CB, PIK3CG, PIK3R1, PIK3R5, PIN4, PIP4K2A, PIP5K1B, PKIA, PKIB, PKN2, PKP4, PLA2G4A, PLAC8L1, PLAC9, PLAT, PLAU, PLCB1, PLCD1, PLEK, PLEK2, PLEKHJ1, PLEKHM1, PLEKHO1, PLEKHO2, PLIN2, PLIN4, PLK2, PLK3, PLOD1, PLP1, PLPP3, PLS1, PLSCR1, PLVAP, PLXNB3, PLXND1, PMAIP1, PMEPA1, PODXL, POGLUT2, POSTN, POU2F1, PPARA, PPARG, PPDPF, PPFIA2, PPFIBP1, PPFIBP2, PPHLN1, PPIB, PPP1R12A, PPP1R1C, PPP2R2B, PPP2R2C, PPP2R5A, PPP2R5E, PRAP1, PRCP, PRDM1, PRDX4, PRDX6, PRELID1, PRELID3A, PRELID3B, PRELP, PRICKLE1, PRIMA1, PRKACB, PRKAR1A, PRKCA, PRKCB, PRKCD, PRKCH, PRKCZ, PRKD1, PRNP, PRR16, PRR5, PRRG1, PRSS23, PSAP, PSEN1, PSIP1, PTBP1, PTBP3, PTCH1, PTGER4, PTGS2, PTK2, PTK7, PTP4A2, PTPN1, PTPN2, PTPN21, PTPN6, PTPRA, PTPRC, PTPRE, PTPRG, PTPRJ, PTPRS, PTPRZ1, PTX3, PYGL, QKI, RAB11A, RAB11FIP1, RAB1B, RAB2A, RAB40B, RAB4A, RAB5C, RABGAP1L, RAC2, RALB, RALBP1, RAMP2, RAMP3, RAP1GAP2, RAP1GDS1, RAP2C, RAPGEF4, RAPGEF6, RARB, RARRES1, RARRES2, RASA3, RASEF, RASGEF1A, RASGEF1B, RASGEF1C, RASGRP3, RASSF2, RASSF3, RASSF6, RASSF8, RBM24, RBM3, RBMS1, RBMS3, RBMXL1, RBP2, RBPJ, RBPMS2, RCAN1, RCN1, RCN2, RCSD1, RDX, RECK, REL, RELL1, RELN, REPS1, REPS2, RERGL, RFTN1, RFTN2, RFX3, RGL1, RGS1, RGS10, RGS18, RGS3, RGS5, RGS9, RHBDF1, RHOB, RHOBTB1, RHOF, RHOH, RHOJ, RIC8B, RIPK4, RIPOR2, RNASET2, RNF11, RNF144A, RNF149, RNF150, RNF24, ROBO1, ROCK1, ROCK2, ROR1, ROR2, RORA, RPIA, RPL5, RPLP1, RPS12, RPS27L, RPS6KA1, RPS6KA2, RPS6KA3, RRAD, RREB1, RSPO3, RSU1, RUFY3, RUNX1, RUNX1T1, RUNX2, RUNX3, RXRG, S100A10, S100A11, S100A6, S1PR1, SALL1, SAMD11, SAMSN1, SAMTOR, SAR1B, SATB2, SBF2, SCCPDH, SCHIP1, SCIN, SCN9A, SCP2, SDC2, SDCBP2, SDHB, SDK2, SDR16C5, SEC24A, SECISBP2L, SELENOF, SELENOI, SELENOW, SEMA3A, SEMA3C, SEMA3F, SEMA4B, SEMA4D, SEMA6A, SEMA7A, SENP6, SEPTIN11, SEPTIN14, SEPTIN7, SEPTIN9, SERPINB6, SERPIND1, SERPINE2, SERPINH1, SERTAD2, SESN3, SFRP1, SGCD, SGCE, SGK3, SH2D6, SH3BP2, SH3BP5, SH3GLB1, SH3KBP1, SH3PXD2A, SH3TC1, SH3YL1, SHH, SHISA5, SHISAL1, SIAH1, SIKE1, SIPA1L2, SKI, SLA, SLC10A2, SLC11A2, SLC12A2, SLC12A4, SLC12A7, SLC15A1, SLC16A3, SLC16A7, SLC1A1, SLC22A23, SLC23A2, SLC25A17, SLC25A24, SLC25A6, SLC26A3, SLC26A5, SLC2A1, SLC2A14, SLC34A2, SLC35A3, SLC35F1, SLC35F5, SLC38A2, SLC38A4, SLC3A1, SLC41A1, SLC43A2, SLC45A4, SLC4A4, SLC4A7, SLC51A, SLC5A1, SLC6A6, SLC7A9, SLC9A2, SLC9A9, SLCO2A1, SLCO4A1, SLIT1, SLIT2, SLMAP, SMAD1, SMAD3, SMAD5, SMAD6, SMAP2, SMDT1, SMIM15, SMIM5, SMO, SMS, SNAP91, SNCA, SNRK, SNTB1, SNX12, SNX7, SOCS3, SOD1, SORBS2, SORCS2, SORD, SORL1, SOX10, SOX11, SOX17, SOX18, SOX5, SOX6, SOX8, SP3, SPARC, SPI1, SPINT1, SPNS2, SPON1, SPOPL, SPRED1, SPRED2, SPRY1, SPRY3, SPSB1, SPSB2, SPTAN1, SPTBN1, SPTLC2, SRGAP1, SRI, SSBP2, ST3GAL1, ST3GAL3, ST3GAL5, ST3GAL6, ST6GAL1, ST8SIA1, ST8SIA4, STARD5, STAT4, STAU2, STK10, STK17B, STK26, STK40, STMN1, STMN2, STMP1, STRN3, STXBP3, STXBP6, SULT1C3, SUSD6, SVIP, SWAP70, SYK, SYNCRIP, SYNGR2, SYNGR3, SYNM, SYP, SYT1, SYT9, SYTL1, TAGAP, TAGLN, TAL1, TALDO1, TAOK1, TAOK3, TARP, TBC1D1, TBC1D14, TBC1D4, TBCK, TBL1X, TBX2, TBX20, TBX3, TCF12, TCF21, TCF3, TCF7L2, TDRD7, TEAD1, TEAD4, TEC, TEK, TENM2, TENM3, TENM4, TERF2IP, TES, TET2, TF, TFAP2A, TFDP2, TFEC, TFF3, TFPI2, TG, TGFB2, TGFB3, TGFBI, TGFBR1, TGFBR2, TGM2, THBS1, THBS2, TIAM1, TIAM2, TIMD4, TIMP2, TIMP3, TINAG, TIPE3, TJP2, TLE1, TLN1, TLNRD1, TLR2, TLR4, TM6SF2, TMC7, TMCC3, TMEM100, TMEM164, TMEM178B, TMEM183A, TMEM200A, TMEM200B, TMEM204, TMEM26, TMEM41A, TMEM41B, TMEM47, TMEM59, TMEM97, TMIGD1, TMPRSS2, TMSB15B, TMSB4X, TMTC2, TMTC4, TNC, TNFAIP1, TNFAIP6, TNFAIP8, TNFRSF11B, TNFRSF19, TNFRSF1B, TNFRSF21, TNFSF11, TNIP2, TOP1, TOX3, TP53I11, TPD52, TPM2, TPST1, TRABD2B, TRAF3, TRIB2, TRIM2, TRIM25, TRIM71, TRIM8, TRPC6, TRPV2, TSC22D1, TSHZ1, TSHZ2, TSKU, TSLIG1, TSPAN1, TSPAN13, TSPAN15, TSPAN18, TSPAN8, TSPAN9, TSSC4, TST, TTC7B, TTYH3, TUBB, TUBB2B, TUBB4B, TUBB6, TWF1, TWSG1, TXNDC5, UBAC2, UBASH3B, UBB, UBE2H, UBE2L3, UCHL1, UCK2, UGCG, UGDH, UGP2, UGT8, UNC13B, UNC5C, USH1C, USP49, USP54, USP9Y, UST, VAMP2, VAPB, VAV2, VAV3, VCAM1, VCAN, VCL, VDAC1, VDAC2, VEGFA, VEGFC, VEZT, VGLL4, VIL1, VIM, VIP, VPS13A, VPS26B, VPS4B, VSIG4, VWF, WASF3, WBP2, WDR1, WDR41, WDR89, WFDC1, WIF1, WIPF1, WLS, WNT11, WNT2B, WNT4, WNT5A, WNT9A, WSCD1, WWC1, WWP1, XYLT1, YAP1, YBX1, YBX3, YEATS4, YES1, YWHAB, YWHAH, ZBTB1, ZBTB32, ZBTB46, ZC3HAV1, ZCCHC24, ZEB1, ZEB2, ZFHX4, ZFP36L2, ZFPM2, ZHX2, ZMYND11, ZNF385D, ZNF462, ZNF521, ZNF593, ZNF608, ZNF622, ZNF704, ZNF706, ZNRF2, ZSWIM6, ZYX, ZZEF1
Column: 41598_2025_95721_MOESM2_ESM.xlsx-Suppl_Table_4-Unnamed_7

Genes (11): CCK, DDC, GCG, GHRL, GIP, HHEX, LMX1A, MLN, NTS, TPH1, TRPA1
Column: 41598_2025_95721_MOESM2_ESM.xlsx-Suppl_Table_6-Unnamed_3

Genes (1457): A4GALT, ABCA1, ABCB1, ABCC4, ABLIM1, ACADL, ACAP2, ACAT1, ACBD5, ACE, ACKR3, ACO2, ACOT9, ACSL5, ACTA2, ACTB, ACTG1, ACTG2, ACTN1, ACTR6, ADAM12, ADAM19, ADAMTS1, ADAMTS10, ADAMTS19, ADAMTS3, ADAMTS6, ADARB1, ADCY6, ADCY8, ADCYAP1R1, ADD3, ADGRG6, ADGRL2, ADIPOQ, ADORA2B, ADSL, AGPAT4, AGRN, AGTPBP1, AGTR2, AHCY, AHRR, AKR1D1, AKTIP, ALCAM, ALDH1A1, ALDH1A3, ALDOC, ALG6, ALMS1, ALPL, ALYREF, AMD1, AMIGO2, ANAPC10, ANGPT2, ANGPTL1, ANGPTL2, ANGPTL5, ANK3, ANKRD10, ANKRD29, ANKRD44, ANKRD6, ANO3, ANP32B, ANP32E, ANXA1, ANXA6, ANXA7, AP1S2, APLP2, APOA1, APP, ARHGAP11B, ARHGAP19, ARHGAP26, ARHGAP29, ARHGAP6, ARHGAP8, ARHGEF39, ARL15, ARL4A, ARL4C, ARL6, ARL6IP1, ARVCF, ASF1A, ATAD5, ATF3, ATL2, ATP1A1, ATP1B3, ATP2A2, ATP2A3, ATP2B4, ATP5F1B, ATP5F1C, ATP5F1D, ATP5ME, ATP5MF, ATP5MG, ATP5PD, ATP5PO, ATP6AP1, ATP6V0A2, ATP8A2, ATP9A, ATRIP, AUTS2, AXL, B3GNT2, B4GALT6, BACH2, BAG2, BAMBI, BARD1, BASP1, BBOX1, BCAP29, BCHE, BCL11A, BCLAF1, BDH2, BDKRB2, BDNF, BEAN1, BEND5, BGN, BID, BIRC5, BLM, BMAL1, BMERB1, BMP3, BMP5, BMPER, BMPR1A, BMPR2, BNC2, BPGM, BRAF, BRCA1, BRCA2, BRINP1, BRSK1, BTBD3, BTC, BTF3, BUB1, BUB1B, BUB3, BZW2, C11orf96, C12orf75, C1QTNF2, C7, CA2, CA4, CAAP1, CAB39L, CACNA1D, CACNA2D1, CACNB2, CADM1, CALD1, CALHM5, CALM2, CAMKK1, CAMKK2, CAP2, CARMIL1, CASP2, CASZ1, CAV2, CAVIN3, CBFA2T3, CBFB, CBLB, CBX1, CBX5, CCDC50, CCDC80, CCDC85A, CCDC92, CCM2, CCN2, CCNA2, CCNB1, CCNB3, CCNI, CD151, CD24, CD38, CD59, CD82, CD9, CD99, CDC20, CDC27, CDC42EP3, CDC42SE2, CDC45, CDCA2, CDCA3, CDCA7L, CDH11, CDH13, CDH2, CDH4, CDH6, CDK1, CDK14, CDK2, CDK2AP1, CDKL5, CDKN3, CDR2, CDV3, CEBPB, CELF1, CELF2, CENPA, CENPC, CENPF, CENPH, CENPI, CENPK, CENPL, CENPM, CENPN, CENPO, CENPS, CENPT, CENPU, CENPW, CENPX, CEP135, CEP85L, CERK, CFAP210, CFAP298, CFAP410, CFC1, CFL2, CH25H, CHAF1A, CHAF1B, CHCHD2, CHD7, CHEK1, CHKA, CHL1, CHN1, CHODL, CHP1, CHRDL1, CHRM2, CHST1, CHTF18, CHTF8, CINP, CIP2A, CISD2, CISH, CKAP2, CKAP5, CKB, CKS1B, CKS2, CLEC3B, CLIC3, CLSPN, CLSTN1, CLTA, CMIP, CMKLR2, CMPK1, CMTM3, CMTM4, CMTM8, CNBP, CNN2, CNN3, CNR1, CNTFR, CNTN1, CNTNAP5, COL12A1, COL14A1, COL18A1, COL1A2, COL20A1, COL2A1, COL3A1, COL4A1, COL4A2, COL5A1, COL6A1, COL6A2, COL6A3, COL8A1, COLEC10, COLEC11, COLEC12, COMMD5, COQ10B, CORO1C, COTL1, COX4I1, COX6A1, COX7C, COXFA4, CPAMD8, CPE, CPM, CPN1, CPNE2, CPSF4, CRABP1, CRACD, CREB3L2, CREG1, CREM, CRIM1, CRYL1, CSE1L, CSGALNACT1, CSPG5, CSRP1, CTCF, CTNNA1, CTNNA2, CTSK, CTXN2, CUEDC2, CUX1, CXCL12, CYFIP2, CYGB, CYRIA, CYRIB, CYSTM1, CYTH3, DAAM1, DAAM2, DAB1, DACH1, DACH2, DACT1, DAG1, DBI, DCK, DCLK2, DCN, DCTD, DDX19B, DEK, DENND2B, DEPDC1, DEPDC1B, DEPTOR, DEXI, DGKB, DHFR, DKK3, DLC1, DLL1, DMD, DNA2, DNAJB5, DNAJB6, DNAJC9, DPF3, DPT, DPYSL2, DPYSL4, DRD4, DSN1, DSTN, DTL, DTNA, DTYMK, DUSP1, DUSP10, DUSP14, DUSP28, DUSP3, DUSP5, DUSP6, DUSP7, DUT, DYNC1I1, DYRK2, E2F1, EBF1, EDAR, EDNRA, EDNRB, EEF1B2, EEIG1, EFEMP1, EFNA5, EFNB2, EGFL6, EGFR, EGLN3, EHBP1, EHD3, EHD4, EIF4EBP2, ELAVL4, ELL2, ELMO1, ELN, EMB, EMC7, EME1, EML1, EML4, EML6, EMP1, ENAH, ENC1, ENO1, ENOX1, ENPP2, ENTPD2, ENY2, EPAS1, EPB41, EPB41L3, EPHA3, EPHA4, EPHA7, EPHB2, EPM2A, ERC1, ERH, ESD, ESRRG, ESYT2, ESYT3, ETFA, ETS1, ETV1, ETV5, ETV6, EVL, EXOC2, EZR, F10, F2RL1, F3, FABP7, FAM110B, FAM13A, FAM13B, FAM168A, FAM177A1, FAM237A, FAM3C, FAM76B, FANCB, FANCC, FANCI, FANCL, FAT3, FBLN5, FBXO30, FBXO32, FBXO39, FEN1, FERMT2, FGD3, FGD5, FGF12, FGF13, FGF14, FGF2, FGF7, FGF9, FGFR1, FGFR2, FGFR3, FGFR4, FGFRL1, FGL2, FHL1, FHL2, FHL5, FHOD3, FIBIN, FILIP1, FKBP1A, FKBP3, FKBP9, FLI1, FLOT2, FLRT2, FLRT3, FMN1, FMOD, FNBP1, FNIP2, FOSL2, FOXG1, FOXM1, FOXO1, FOXP1, FOXP2, FRMD3, FST, FSTL3, FTH1, FUBP1, FXYD6, FYCO1, FYTTD1, FZD1, G2E3, GAB2, GABPA, GADD45A, GALNT2, GAPDH, GAREM1, GAS2L3, GATA3, GATA6, GATD3, GDPD5, GEM, GFOD1, GFPT1, GFRA1, GFRA2, GHITM, GINS1, GJA1, GJA3, GK5, GLDC, GLI2, GLI3, GLIPR2, GLP2R, GMNN, GNAI1, GNAI3, GNAL, GNAS, GNB1, GNG10, GNG11, GNLY, GPER1, GPR149, GPR4, GPRC5B, GPSM2, GPX1, GREM1, GREM2, GRIP1, GRK4, GRK5, GRP, GSTO2, GTSE1, GYG1, H2AX, H2AZ1, HACD1, HAGH, HAND1, HAND2, HAPLN1, HAS2, HAT1, HAUS6, HAUS8, HDAC11, HDAC9, HDGF, HHIP, HIC1, HINT1, HIPK2, HJURP, HK1, HMGA2, HMGB1, HMGB2, HMGB3, HMGN1, HMGN4, HMGN5, HNMT, HNRNPA3, HNRNPD, HNRNPM, HOMER1, HOPX, HOXA6, HOXA7, HOXB3, HOXB5, HOXB6, HOXB8, HP1BP3, HPGD, HPRT1, HPSE2, HRH1, HS3ST5, HS6ST1, HSPA2, HSPB1, HSPB8, HSPH1, HTATIP2, HTR1E, HTR2A, HTR2B, HTR4, ICOSLG, ID2, IDH2, IDH3B, IFI27L2, IFNGR2, IFRD1, IFT80, IGF2, IGFBP2, IGFBP3, IGFBP4, IGFBP5, IGSF11, IL17D, IL18, IL1R1, IL31RA, IL33R, IL7R, ILK, INCENP, INHBA, INPP4A, INPP5A, ITGA1, ITGA4, ITGA9, ITGB1, ITGB3, ITGB3BP, ITM2A, ITPR1, JAG1, JAK2, JAM2, JARID2, JDP2, JMJD1C, JPT1, KANK1, KAT7, KCND2, KCNH1, KCNH6, KCNIP1, KCNIP2, KCNIP4, KCNJ2, KCNJ8, KCNK4, KCNMA1, KCNMB1, KCNQ5, KCNT1, KCTD12, KCTD15, KIAA0753, KIAA1143, KIAA1671, KIF11, KIF18A, KIF18B, KIF1B, KIF20A, KIF23, KIF4B, KIF5C, KIFAP3, KIFC2, KIT, KITLG, KL, KLF15, KLF5, KLHDC3, KLHDC8B, KLHL14, KLHL25, KLHL9, KNSTRN, KPNA2, KPNA6, KPNB1, KRT80, LAMB1, LAMB2, LAPTM4A, LARGE2, LBH, LBR, LCLAT1, LCORL, LDB2, LDLRAD4, LFNG, LGI1, LHFPL1, LIMD1, LIMS1, LIN9, LINGO1, LMCD1, LMNB1, LMNB2, LMO1, LMO3, LMO4, LNX1, LOX, LPAR3, LPGAT1, LPL, LPP, LRCH1, LRIG3, LRP5, LRRC17, LRRC4C, LRRC52, LRRTM4, LSAMP, LSM3, LSM7, LUM, LY6E, LYPD1, LYPLA1, LYVE1, MAB21L1, MACO1, MAD1L1, MAD2L1, MAD2L1BP, MAF, MAFB, MAGOH, MANSC1, MAOA, MAOB, MAP2K1, MAP2K3, MAP3K14, MAP3K20, MAPK11, MAPK4, MAPKAPK3, MAPRE2, MASTL, MATN2, MBNL1, MBOAT1, MBP, MCC, MCM3, MCM4, MCM5, MCM6, MCPH1, MDH1, MDH2, MDK, MEF2A, MEF2C, MEGF10, MEIS1, MEIS2, MELK, MET, METRNL, MEX3A, MFGE8, MGAT3, MGAT4A, MGLL, MICALL1, MICOS10, MID1IP1, MIS12, MIS18A, MITF, MMD, MMP15, MMP2, MMS22L, MND1, MOB2, MOXD1, MPC1L, MPP7, MRAS, MRPL51, MRPS18C, MRPS21, MS4A4A, MSRB3, MT3, MT4, MTF2, MTFR2, MTNR1A, MTSS1, MTURN, MTX2, MYBL2, MYH11, MYH9, MYL4, MYL9, MYLK, MYO1C, MYO6, MYOCD, MYZAP, NACC2, NADK, NAIF1, NANOS1, NAPEPLD, NASP, NBEA, NBL1, NCAPD2, NCAPG2, NCOA1, NCS1, NDC80, NDE1, NDNF, NDST4, NDUFA12, NDUFA5, NDUFB1, NDUFB3, NDUFB4, NDUFB5, NDUFB6, NDUFV1, NDUFV3, NEK1, NEK2, NEK6, NEK7, NELL2, NENF, NES, NEURL1, NFATC1, NFIA, NFIB, NHERF2, NIBAN1, NKAIN2, NKD1, NKX2-3, NKX3-2, NMB, NMRK2, NMUR1, NOG, NOTCH1, NOTCH2, NOX4, NPAS2, NPAS3, NPL, NPTN, NR1D2, NR2F2, NR3C2, NR4A2, NRG1, NRG2, NRK, NRP2, NRXN1, NSA2, NSG1, NSL1, NT5C2, NT5C3A, NT5DC3, NTAQ1, NTF3, NTM, NTN3, NTNG1, NUCKS1, NUDT1, NUDT16L1, NUDT21, NUF2, NUMA1, NUP107, NUP155, NUP205, NUP37, NUP43, NUP85, NUSAP1, NUTF2, ODF2, ODR4, OGG1, OIP5, OLFML2B, OLFML3, ORAI3, OSR1, OTULINL, OXCT1, P2RY6, P3H2, P4HA2, PABIR2, PABPC1, PACRG, PACSIN2, PAK1, PAK5, PALD1, PALM, PALM2AKAP2, PARD3, PARPBP, PARVB, PBK, PBX3, PCBD2, PCDH10, PCDH11X, PCDH19, PCDH9, PCDHGC3, PCGF5, PCLO, PCNA, PDCL3, PDE1A, PDE3B, PDE4D, PDE5A, PDE9A, PDGFA, PDGFB, PDGFC, PDGFD, PDGFRA, PDGFRL, PDHA2, PDK1, PDLIM3, PDLIM4, PDLIM5, PDLIM7, PDPK1, PDS5B, PDXK, PEAK1, PEBP1, PEBP4, PELI2, PELO, PFDN5, PFKL, PFKP, PGAM1, PGM1, PHKA2, PHLDA2, PHYHIPL, PID1, PIGBOS1, PIK3CB, PIK3R1, PIM3, PIP5K1B, PITPNB, PITX1, PITX2, PKIA, PKN2, PKP4, PLA2G7, PLAC9, PLAU, PLD5, PLEKHF2, PLEKHO1, PLIN2, PLK1, PLK2, PLPP1, PLSCR1, PLXND1, PMM1, PNRC2, POLE3, POLR2E, POPDC2, POSTN, PPARGC1A, PPDPF, PPFIA2, PPFIBP1, PPFIBP2, PPIA, PPIB, PPP1CB, PPP1R12A, PPP1R14C, PPP1R17, PPP2R2C, PPP2R5A, PRC1, PRDM1, PRDX3, PRELP, PRICKLE1, PRIM2, PRIMA1, PRKAG2, PRKCA, PRKCB, PRKD1, PRLH, PRLR, PROCR, PROM1, PRPF19, PRRG1, PRSS23, PRXL2A, PSIP1, PSMD10, PTCH1, PTDSS2, PTGER3, PTGFR, PTGS2, PTN, PTPN2, PTPRA, PTPRE, PTPRG, PTPRJ, PTTG2, PTX3, PXN, PXYLP1, PYGB, QPCT, RAB11FIP2, RAB3IP, RAB6A, RAD18, RAD21, RAD51, RAD51AP1, RAD52, RAD54L, RAI2, RALA, RALGPS1, RALYL, RAN, RANBP1, RANGAP1, RAP1A, RAPGEF6, RASA3, RASD2, RASGEF1B, RASL10B, RASSF3, RBBP4, RBL2, RBM24, RBM38, RBMS1, RBMXL3, RBPMS2, RCN1, RDH10, REC114, REEP3, RELN, REM1, REPS2, RFC1, RFC2, RFC3, RFTN1, RFX3, RGL1, RGMA, RGS10, RGS17, RGS3, RGS5, RGS6, RHOJ, RIC8B, RIF1, RIPOR2, RNASEH2B, RNF103, RNF11, RNF144B, RNF24, ROR1, ROR2, RORA, RPA1, RPA2, RPA3, RPL5, RPLP0, RPS6KA1, RPS6KA2, RRAD, RRAS, RRM1, RRM2, RSPO3, RSU1, RTKN2, RTN1, RTN4, RTTN, RUNX1, RUNX1T1, RUNX2, RUVBL1, RXFP1, RYR3, S100A10, S100A6, SALL1, SAP130, SASS6, SAT1, SCG5, SCHIP1, SCTR, SDC2, SDC3, SDCBP2, SDK2, SEC61B, SELENOW, SEMA3A, SEMA3C, SEMA3D, SEMA3E, SEMA5A, SEMA5B, SEMA6A, SEPHS1, SEPTIN5, SEPTIN7, SEPTIN8, SERINC3, SERP1, SERPIND1, SERPINE2, SERPINF1, SERPINH1, SERTAD2, SET, SFR1, SFRP1, SFRP5, SGCB, SGCD, SGCE, SGMS2, SGO1, SH3BGRL, SH3KBP1, SH3PXD2A, SHB, SHISA2, SHISAL1, SIKE1, SKI, SLBP, SLC12A2, SLC16A10, SLC16A7, SLC1A2, SLC24A5, SLC25A4, SLC25A5, SLC25A6, SLC26A5, SLC2A1, SLC35F3, SLC38A2, SLC38A4, SLC43A2, SLC45A4, SLC4A4, SLC4A7, SLC6A1, SLC6A2, SLC6A6, SLC6A8, SLC7A2, SLC7A7, SLC9A9, SLCO3A1, SLIT2, SLMAP, SLN, SLX4IP, SMAD3, SMAD6, SMC2, SMC3, SMC4, SMC6, SMPD3, SMPX, SMS, SMTNL2, SNRK, SNRPA1, SNRPD1, SNRPE, SNRPF, SNRPN, SNTB1, SOBP, SOCS2, SOD1, SOD2, SORBS2, SORCS2, SOSTDC1, SOX5, SOX6, SPARC, SPATA13, SPC25, SPOCK3, SPON1, SPON2, SPRED1, SPRY1, SPRY2, SPRY3, SPRY4, SPTAN1, SPTBN1, SPTSSA, SRF, SRSF1, SRSF3, SSBP3, SSRP1, SSTR2, ST7, STAU2, STK10, STK38L, STMN1, STMN2, STOM, STOX2, STRBP, STUM, STXBP6, SULT4A1, SWAP70, SYNM, SYT12, TACC3, TACR1, TAGLN, TALDO1, TAP2, TAPBP, TBC1D1, TBX2, TCERG1, TCF12, TCF21, TCF7L2, TEAD1, TENM2, TENM3, TENM4, TERF1, TERF2, TES, TESK1, TFAM, TFCP2L1, TFDP2, TFDP3, TFPI2, TGFB2, TGFB3, TGFBI, TGFBR2, TGM2, THBS2, THY1, TIAL1, TICRR, TIMP2, TIPE1, TIPE3, TK1, TLE1, TLL1, TLN1, TM6SF1, TMEM123, TMEM131, TMEM178B, TMEM184B, TMEM192, TMEM200A, TMEM200B, TMEM204, TMEM258, TMEM47, TMEM97, TMPO, TMSB15B, TMSB4X, TMTC2, TMTC4, TNC, TNFRSF11B, TNFSF10, TNPO1, TOB1, TOMM6, TOP3A, TOX, TP53I11, TPM1, TPM2, TPST1, TPX2, TRABD2B, TRAF3, TRAIP, TRIB2, TRIM25, TRIM59, TRIP13, TRPA1, TRPV2, TSC22D1, TSHZ2, TSPAN13, TSPAN15, TSPAN18, TSPAN3, TTC7A, TTK, TTYH3, TUBA1A, TUBAL3, TUBB, TUBB2B, TUBB4B, TWF1, TWSG1, UBA2, UBAP2, UBASH3B, UBB, UBE2U, UBR7, UCHL1, UNC5C, UNC5D, UQCR11, UQCRHL, USP1, USP45, USP54, UVRAG, VAMP2, VCL, VDAC2, VEGFA, VEGFD, VIM, VIPR2, VLDLR, VPS13A, VRK1, WASF3, WDFY2, WDR1, WEE1, WFDC1, WIF1, WIPF1, WLS, WNT11, WNT2B, WNT4, WNT5A, XPO1, XYLT1, YBX1, YBX3, YWHAG, YWHAH, ZEB1, ZEB2, ZFHX3, ZFHX4, ZFP36L1, ZFPM2, ZNF367, ZNF385D, ZNF503, ZNF521, ZNF608, ZNF704, ZRANB1, ZYX
Column: 41598_2025_95721_MOESM2_ESM.xlsx-Suppl_Table_7-Unnamed_7

Paper: PMC11965369 (part 1 of 3)
